Paper: PMC8684646 (part 5 of 11)
Source: Rummagene, which extracts columns of genes from supplementary tables. Genes are given as human symbols even where the study used another organism, and not in the table's order.

Column: 13099_2021_474_MOESM5_ESM.xlsx-G_Escherichia_Shigella_RNT-ens_gene_id; 13099_2021_474_MOESM5_ESM.xlsx-G_Escherichia_Shigella_RNT-mol_name
Caption: The integral fine mapping results are shown in Additional file **5**  Additional file 5: Table S5. Fine mapping results for gut microbiota in sigmoid colon
Genes (37): KAT8, HOXD9, PLXNA4, SULT1A1, RBM43, FAM86B2, RASSF10, CAT, SH2B1, OSCP1, TGFB1I1, COPG2, CD59, RBM26, HOXD11, SLC5A2, KRABD5, INO80E, PJVK, TBX6, NEIL2, PDHX, CTSB, FKBP7, NPIPB9, MRS2, GKAP1, KCTD13, APIP, APAF1, UBL3, AGPS, IKBIP, SULT1A2, YPEL3, DNALI1, CD2BP2

Column: 13099_2021_474_MOESM5_ESM.xlsx-G_Faecalibacterium_RNT-ens_gene_id; 13099_2021_474_MOESM5_ESM.xlsx-G_Faecalibacterium_RNT-mol_name
Caption: The integral fine mapping results are shown in Additional file **5**  Additional file 5: Table S5. Fine mapping results for gut microbiota in sigmoid colon
Genes (51): C1orf115, NMRK1, EFCAB7, POU1F1, CHRNE, RPS6KA5, CATSPERB, ALG6, RUNX2, TPO, COLEC11, CHL1, ENO3, C17orf107, CPSF2, RIN3, SLC24A4, ITGB3BP, GYG1, CNTN6, DTD1, CGGBP1, PPFIA1, MTARC2, SLC41A2, SMIM26, USP6, LAMA1, CHST11, TC2N, NOPCHAP1, NLRP1, CBLN1, NUP88, ADGRF4, ATXN3, FBXL7, GLT8D2, ZNF232, MIS12, PXDN, XRN2, AGTR1, KRTAP5-9, TRIP11, TDRD6, TRAPPC12, ALOX15, SLC25A27, SCIMP, GP1BA

Column: 13099_2021_474_MOESM5_ESM.xlsx-G_Faecalitalea_RNT-ens_gene_id; 13099_2021_474_MOESM5_ESM.xlsx-G_Faecalitalea_RNT-mol_name
Caption: The integral fine mapping results are shown in Additional file **5**  Additional file 5: Table S5. Fine mapping results for gut microbiota in sigmoid colon
Genes (127): LRMDA, PSMA6, EVPL, SCIN, ZNF880, VPS29, CD38, TMC4, NDUFA3, CHMP1A, KRT7, MYO1E, PLCH1, MRPS7, TCHP, CNIH4, DDX20, GAS2, NPAP1, KLRC1, PRPSAP1, VCL, CWF19L2, HHIPL2, ZNF600, DBNDD1, BROX, MRC1, ZNF665, PPP2R3C, OMA1, PIEZO1, C1QL3, KCTD10, DNAJC15, SPIRE2, RCC2, TMEM116, FBF1, BMP4, DRC4, GLTP, ZNF160, TSEN54, MISO1, GLP2R, YBX3, MAPK10, ADRA1D, NBPF1, EIF4B, MFAP2, FAM216A, ZNF83, ZNF468, CDK10, RPL13, GABRB3, MOV10, CROCC, CUBN, LLGL2, ZNF415, ST7L, KIAA1191, LDHAL6B, ZNF841, SOAT2, VWDE, SLC33A1, OVGP1, CCDC122, CSRNP2, ZNF761, TEN1, ADK, KLRC2, HSD17B13, RSU1, CLEC12A, MFF, ANAPC7, SLC44A3, ERO1B, CDH15, MIA3, HID1, RWDD3, ZNF534, MYH3, NAP1L5, RALGAPA1, DRAM2, FBLN2, ARHGAP29, CNIH3, CDK3, FANCA, LILRA3, ANO5, ZNF528, PTPN13, CAPN8, TRIM65, SLC22A31, TMEM230, SUSD4, TRDMT1, ADAM10, ZNF320, ZNF331, MGST3, TMEM43, GRIN2C, NUP85, SSR3, CCDC174, CFAP70, ABCD3, DEF8, PTER, TRPV4, HEATR1, AP3M1, CLEC12B, SVIP, MYO15B

Column: 13099_2021_474_MOESM5_ESM.xlsx-G_Firmicutes_RNT-ens_gene_id; 13099_2021_474_MOESM5_ESM.xlsx-G_Firmicutes_RNT-mol_name
Caption: The integral fine mapping results are shown in Additional file **5**  Additional file 5: Table S5. Fine mapping results for gut microbiota in sigmoid colon
Genes (28): TXNDC16, FRRS1L, TMX1, CFAP44, ERO1A, DZIP1L, NMNAT3, PAQR6, TLR1, ELP1, BGLAP, STYX, KLHL5, CCDC80, RNF7, CTNNAL1, A4GNT, MRPS22, LYRM4, TMEM245, ESYT3, CLSTN2, SEMA4A, GLMP, GRAMD1C, GLRX2, DDHD2, GTPBP8

Column: 13099_2021_474_MOESM5_ESM.xlsx-G_Fusicatenibacter_RNT-ens_gene_id; 13099_2021_474_MOESM5_ESM.xlsx-G_Fusicatenibacter_RNT-mol_name
Caption: The integral fine mapping results are shown in Additional file **5**  Additional file 5: Table S5. Fine mapping results for gut microbiota in sigmoid colon
Genes (38): PKDCC, MGMT, FIRRM, ARL2, BANF1, CTSW, PLAAT3, FKBP2, INSYN2A, MAP4K2, SCYL3, MCM8, POLA2, TMEM178A, KCNK7, SELE, FAM89B, GATB, NRXN2, C5orf22, METTL18, MAP3K11, NME7, RNASEH2C, TTC32, HAAO, PCNX3, CCDC88B, NAA40, SNX15, DCLK2, TRPT1, SIPA1, CCDC181, SNX32, EML4, SF3B2, CTSF

Column: 13099_2021_474_MOESM5_ESM.xlsx-G_Gemmiger_RNT-ens_gene_id; 13099_2021_474_MOESM5_ESM.xlsx-G_Gemmiger_RNT-mol_name
Caption: The integral fine mapping results are shown in Additional file **5**  Additional file 5: Table S5. Fine mapping results for gut microbiota in sigmoid colon
Genes (55): MAEA, SKA3, MYO1E, RAD54L2, IFT88, TSPYL5, KALRN, PPM1M, WDR5B, SCLY, ZNF165, CHDH, NDUFAF5, RFT1, CRYL1, MAP6D1, ZSCAN23, STEAP3, RBM44, ACYP2, GRK4, MACROD2, UVSSA, STIMATE, ZFYVE28, HSD17B12, LDHAL6B, TEX264, NT5DC2, CCDC93, UBE2F, ESPNL, ADAM10, KLHL30, ITIH4, ASB1, ZNF391, GDF6, TACC3, ACCS, RALB, ACTR8, ADCY5, ZKSCAN3, ZSCAN31, RNF4, HDAC4, GPR75-ASB3, PGBD1, NISCH, ATP11B, NEK4, PARP14, FGFR3, EPB41L5

Column: 13099_2021_474_MOESM5_ESM.xlsx-G_Hespellia_RNT-ens_gene_id; 13099_2021_474_MOESM5_ESM.xlsx-G_Hespellia_RNT-mol_name
Caption: The integral fine mapping results are shown in Additional file **5**  Additional file 5: Table S5. Fine mapping results for gut microbiota in sigmoid colon
Genes (47): WDR75, DKK1, CAMLG, ZNF717, ASNSD1, LPIN2, FBXW8, UPK3BL1, GLP2R, RCVRN, LNPEP, VSIG10, NAPEPLD, PCNX1, POLR2J, STAT4, SNX7, POLR2J2, CAST, KIF3A, KIAA0825, SPATA9, ORMDL1, MFSD6, MAP3K9, CEP68, SLC1A4, SKIC3, POLR2J3, PRKRIP1, ERAP2, INPP1, CLDN15, TXNDC15, RASA4, VAMP2, ARHGEF15, HIBCH, ZNHIT1, IFT22, NDEL1, RASA4B, TTC9, LRWD1, RPA3, ERAP1, CBR3

Column: 13099_2021_474_MOESM5_ESM.xlsx-G_Holdemanella_RNT-ens_gene_id
Caption: The integral fine mapping results are shown in Additional file **5**  Additional file 5: Table S5. Fine mapping results for gut microbiota in sigmoid colon
Genes (70): CD55, FAM110D, SHISA4, ZNF502, FMOD, CIB2, NUCKS1, CEP85, ABO, PIGV, ARNT2, AK8, SURF6, APOL4, CLEC3B, PSMA4, MAN1C1, CHRNA3, NIPSNAP3A, MTHFS, CCK, ANAPC4, MMD2, CNKSR1, C1QTNF6, ATP2B4, RNF180, TIMM17A, C4BPB, MAP3K6, CTSH, DBH, SH3PXD2B, LGI2, SMC2, UBXN11, CHDH, ACSS3, MTFR1L, PJVK, RHD, DDX31, BRD3OS, ZNF197, PTPRQ, AGPS, JARID2, ADAMTS13, ADAMTS7, FOXRED2, FKBP7, RPS6KA1, ZNF660, ACSBG1, ZDHHC3, CD46, KIAA1143, NKTR, PI4K2B, ACTR8, BNIP1, SURF1, TMEM183A, RADIL, SARDH, IFT27, HIGD1A, OTOGL, PPFIA4, CCDC13

Column: 13099_2021_474_MOESM5_ESM.xlsx-G_Holdemanella_RNT-mol_name
Caption: The integral fine mapping results are shown in Additional file **5**  Additional file 5: Table S5. Fine mapping results for gut microbiota in sigmoid colon
Genes (71): ZNF660, FKBP7, FMOD, HIGD1A, PPFIA4, ACSBG1, CNKSR1, AGPS, ACTR8, TBC1D7, MAN1C1, DBH, CLEC3B, SARDH, PSMA4, NUCKS1, TMEM183A, C1QTNF6, KIAA1143, PIGV, CHRNA3, FAM110D, SHISA4, LGI2, MTHFS, DDX31, ADAMTS7, BNIP1, RHD, CCK, BRD3OS, C4BPB, CHDH, SH3PXD2B, NIPSNAP3A, NKTR, PTPRQ, AK8, CD55, UBXN11, RNF180, ZNF197, ADAMTS13, ATP2B4, CTSH, TIMM17A, ZDHHC3, IFT27, PI4K2B, RADIL, ACSS3, ANAPC4, OTOGL, CEP85, PJVK, MMD2, ABO, APOL4, SURF6, CCDC13, FOXRED2, SMC2, CD46, CIB2, MTFR1L, ZNF502, MAP3K6, ARNT2, RPS6KA1, SURF1, JARID2

Column: 13099_2021_474_MOESM5_ESM.xlsx-G_Intestinibacter_RNT-ens_gene_id; 13099_2021_474_MOESM5_ESM.xlsx-G_Intestinibacter_RNT-mol_name
Caption: The integral fine mapping results are shown in Additional file **5**  Additional file 5: Table S5. Fine mapping results for gut microbiota in sigmoid colon
Genes (74): APMAP, TADA2A, RAB24, NPAP1, HEXD, FAM193B, ZNF738, MAP3K9, FAM153A, ZNF100, ZNF492, MRM1, STARD10, CCDC57, PCGF2, COX16, COMMD7, MXD3, FN3K, TTLL9, ENTPD6, PDLIM7, LDAH, ZNF708, MYOZ2, ATP6V1D, AKAP6, QTGAL, TMED9, ZNF257, GABRB3, FCN1, SLC39A9, PRR7, DNMT3B, HIGD2A, KIAA1191, ZNF208, DDX52, MYLK2, RBM43, PIK3C3, DUSP15, PCNX1, DHRS11, KRTAP5-9, ZNF429, TBCD, STEAP2, PPA2, NARF, ZNF714, GPR179, WDR45B, NADSYN1, COX4I2, NINL, GGNBP2, TTC32, GTPBP10, B4GALT7, FN3KRP, RGS14, ABHD12, SYNRG, DEFB124, TTC9, PYGB, ZNF98, MYO19, GARIN2, OGFOD3, ZNF337, MATN3

Column: 13099_2021_474_MOESM5_ESM.xlsx-G_Lachnospiraceae_RNT-ens_gene_id; 13099_2021_474_MOESM5_ESM.xlsx-G_Lachnospiraceae_RNT-mol_name
Caption: The integral fine mapping results are shown in Additional file **5**  Additional file 5: Table S5. Fine mapping results for gut microbiota in sigmoid colon
Genes (60): ALDH8A1, KLHL36, ADO, PIP4K2A, TPSG1, EIF3J, CATSPER2, IFT140, STRC, RABGEF1, CABCOCO1, CSGALNACT2, ALDH9A1, TAF1C, HAGH, AKAP6, TPST1, LDHAL6B, CCDC154, MEIOB, CRCP, RASGEF1A, MSRA, HBS1L, ICE2, AMZ2, SUMF1, AGAP9, TELO2, MARCHF8, NDUFA10, FAHD1, MYO1E, FAM78B, SAMD12, MALRD1, HDAC4, ABCA5, TMEM204, ANTXRL, AGAP4, TRIM69, ATP2C2, TYW1, ALOX5, GPR35, DSCC1, MGST3, MAPK8, ARHGAP22, MBTPS1, DUOXA1, UBE2I, TPSD1, AFG2B, DEPTOR, FLYWCH1, ADAD2, ARL8B, AQP12A

Column: 13099_2021_474_MOESM5_ESM.xlsx-G_Lactobacillus_RNT-ens_gene_id
Caption: The integral fine mapping results are shown in Additional file **5**  Additional file 5: Table S5. Fine mapping results for gut microbiota in sigmoid colon
Genes (92): CD209, GPR108, GTF2F1, RWDD2B, NSA2, EIF2B2, JAKMIP3, ESRRB, LEPR, COQ6, DCAF4, RBM26, STX19, CRCP, ACOT4, ARL8B, MLH3, PIAS1, PGF, TCHP, POLR1F, ZNF680, TPST1, GCC2, FAM216A, VPS29, SFRP1, MGMT, SULT1C2, CRHBP, PSPH, SKOR1, TTC27, PEX11G, TMEM116, SLC5A7, GINM1, PAPLN, MAP2K5, SH2D3A, ZFYVE1, INSYN2A, TIMCC, MIER1, ZNF33B, ARFIP1, EML1, PCM1, ACOT1, MFF, SLC25A41, WDR25, RCC2, ERV3-1, PRADC1, ULBP1, PTGR2, CROCC, IQCH, CGGBP1, ZNF273, NEK9, ANAPC7, ANK1, PPP2R2D, LIN52, CCT8, MCEE, CSGALNACT2, GLTP, RPS6KL1, ACOT2, NBPF1, RPS28, MARCHF2, DPYSL4, FAM169A, CERS4, GATB, TRPV4, SUMF1, ZNF107, RASGEF1A, XAB2, LRRC27, DYNLT5, KCTD10, SEC61G, ANKDD1B, LRP11, ZNF736, MFAP2

Column: 13099_2021_474_MOESM5_ESM.xlsx-G_Lactobacillus_RNT-mol_name
Caption: The integral fine mapping results are shown in Additional file **5**  Additional file 5: Table S5. Fine mapping results for gut microbiota in sigmoid colon
Genes (93): ANAPC7, PPP2R2D, COQ6, RWDD2B, MIER1, ESRRB, SLC25A41, ERV3-1, TPST1, PGF, NEK9, ANKDD1B, MFF, GATB, LRRC27, PEX11G, GTF2F1, ARL8B, SFRP1, SKOR1, POLR1F, ARFIP1, CROCC, FAM216A, SLC5A7, ZFYVE1, INSYN2A, GPR108, LIN52, PRADC1, ZNF736, LRP11, RBM26, MARCHF2, CRHBP, MGMT, TIMCC, FAM169A, ACOT4, ZNF680, RASGEF1A, SULT1C2, TRPV4, MCEE, EIF2B2, WDR25, LEPR, GINM1, CGGBP1, CD209, MAP2K5, SH2D3A, RPS6KL1, STX19, MLH3, JAKMIP3, NSA2, ZNF33B, DYNLT5, RCC2, SEC61G, ZNF273, ACOT2, CSGALNACT2, KCTD10, PSPH, ULBP1, MFAP2, EML1, GLTP, NBPF1, ZNF117, CCT8, DPYSL4, DCAF4, ANK1, PAPLN, VPS29, TTC27, ZNF107, CERS4, CRCP, TMEM116, ACOT1, TCHP, XAB2, PIAS1, IQCH, GCC2, PCM1, SUMF1, PTGR2, RPS28

Column: 13099_2021_474_MOESM5_ESM.xlsx-G_Lactococcus_RNT-ens_gene_id
Caption: The integral fine mapping results are shown in Additional file **5**  Additional file 5: Table S5. Fine mapping results for gut microbiota in sigmoid colon
Genes (178): STAP2, TATDN3, MGST3, FAM149A, CPN2, CEP170B, MED15, ARSI, PCDHGC4, AADAT, PIP4K2A, CENPU, TACR1, TMEM184A, CHKB, NSL1, MRM2, INTS11, TEFM, HMGXB3, PERM1, HDAC10, CDKAL1, KLKB1, UBXN6, CCDC116, SRP14, ZNF300, ANKRD65, ZNF107, PCNX1, SNAP29, GCFC2, TMEM98, GNA12, LZTR1, INPP5E, SIRT6, DCTD, PCSK7, PI4KA, FLVCR1, SIVA1, SNRPF, ENTR1, TPST1, TMCC3, LMAN1, CPT1B, ANXA6, TTC9, ALG12, RABL2B, TDRKH, ERV3-1, TEX9, C1orf159, CFAP96, MAD1L1, PCDHB16, RIN3, ADSS1, AGRN, BTBD6, PCDHB9, NADK, GLP2R, CRELD2, IQCE, ACR, MYH3, ATAD5, MAPK12, CTSS, ADAMTSL4, MOV10L1, MALT1, RTL10, PCDHB15, ING2, MALRD1, HMG20B, FAM78B, MRPL9, UFSP2, GPR132, CFAP97, PRDM15, SEC16A, MB21D2, NCLN, RNF144A, ARHGEF37, PCDHB8, DISP2, NEK1, LTA4H, NDUFC1, FXYD2, POGZ, SCD5, ATAD3B, TMEM44, CRLF3, ATP13A4, MRPL54, PCDHB11, LRRC15, CKAP2, SH3TC2, PCDHA7, CLBA1, SLC36A1, PCDHB12, TLE1, SLC5A2, PROCA1, BAHD1, SNX27, PPIL2, ZNF736, ARNT, MAP3K9, OMA1, RNF14, MPZL3, PRKCA, SIDT2, DIPK1B, BLMH, ANGEL2, EIF3B, ARSA, ZNF680, NR3C1, RFX7, CYP4V2, ZNF273, TGFB1I1, B3GALT5, TOP3B, SPATA6, EIF2AK4, ANKRD24, SEC11C, ACAP3, CRCP, NDST1, CCNL2, MRPS21, DNLZ, STOX2, SCNN1D, MX1, RPRD2, MAP2K2, PCDHA10, RAB33B, PPP6R2, CHAF1A, EFCAB5, KAT8, HORMAD1, CBLN1, IVD, ARVCF, SLC35E2B, MRPL19, IFI27L2, CDH19, ALDH9A1, SLC24A4, SIK3, RPS6KC1, CACTIN, AMDHD1, SLC5A9, KRABD5

Column: 13099_2021_474_MOESM5_ESM.xlsx-G_Lactococcus_RNT-mol_name
Caption: The integral fine mapping results are shown in Additional file **5**  Additional file 5: Table S5. Fine mapping results for gut microbiota in sigmoid colon
Genes (180): RFX7, IVD, SLC24A4, ACR, LMAN1, IQCE, UFSP2, CDH19, GPR132, MALT1, CKAP2, MRM2, TMEM184A, ALDH9A1, MYO18A, GCFC2, TMCC3, PCDHB16, ATAD3B, NSL1, ZNF680, BAHD1, CRLF3, FAM149A, CHKB, CTSS, RTL10, MED15, TEFM, PCDHGC4, SNRPF, MYH3, UBXN6, SRP14, POGZ, LTA4H, SNX27, AGRN, TOP3B, SLC5A2, ADAMTSL4, ZNF300, ING2, ERV3-1, GNA12, INPP5E, CACTIN, DIPK1B, CHAF1A, PROCA1, HORMAD1, CYP4V2, ATP13A4, ENTR1, INTS11, MAP3K9, SIVA1, AMDHD1, SPATA6, SIK3, TMEM98, ZNF117, SCNN1D, SEC11C, TACR1, RIN3, MAD1L1, NCLN, PCDHB8, MX1, PIP4K2A, SEC16A, TMEM44, SIRT6, FAM78B, ZNF107, PCDHA10, BTBD6, HDAC10, ADSS1, PCDHB11, NEK1, ATAD5, CLBA1, ANKRD24, TDRKH, CDKAL1, GLP2R, PCDHB9, SIDT2, ACAP3, TGFB1I1, RPRD2, ANGEL2, MRPS21, TPST1, RPS6KC1, SCD5, TTC9, PRKCA, PCDHB15, PCNX1, KRABD5, RNF144A, ALG12, TLE1, ANKRD65, IFI27L2, MRPL9, HMGXB3, EFCAB5, FXYD2, MAPK12, SH3TC2, ARVCF, CCDC116, PPP6R2, MAP2K2, CFAP97, PI4KA, LZTR1, MRPL54, CENPU, ARSI, B3GALT5, ANXA6, MALRD1, C1orf159, ARNT, SNAP29, NDUFC1, PPIL2, ZNF736, CRCP, CBLN1, ARSA, ZNF273, ARHGEF37, OMA1, KAT8, CPN2, EIF3B, SLC5A9, RAB33B, CEP170B, CFAP96, RNF14, HMG20B, CCNL2, STAP2, NDST1, MRPL19, CPT1B, MPZL3, STOX2, PRDM15, AADAT, TEX9, TATDN3, PCDHA7, MB21D2, DISP2, DCTD, EIF2AK4, NR3C1, FLVCR1, LRRC15, SLC36A1, PCDHB12, NADK, DNLZ, PERM1, SLC35E2B, MOV10L1, CRELD2, KLKB1, BLMH, MGST3, RABL2B, PCSK7

Column: 13099_2021_474_MOESM5_ESM.xlsx-G_Methanobrevibacter_RNT-ens_gene_id; 13099_2021_474_MOESM5_ESM.xlsx-G_Methanobrevibacter_RNT-mol_name
Caption: The integral fine mapping results are shown in Additional file **5**  Additional file 5: Table S5. Fine mapping results for gut microbiota in sigmoid colon
Genes (59): CTNNB1, MVB12A, BMP6, PROM2, GRPEL1, LYPD1, ANKRD36, ZNF518A, UNC50, IL12RB1, ANKRD36B, IQCN, GTF2E2, POMT1, GPAT2, RALGAPA1, PSMA6, CIAO1, NOC3L, ABHD8, RALGPS2, ANKLE1, ULK4, PGLS, PARP8, GPR158, HELLS, CCK, MRPL34, KCNIP3, TOR3A, FAM178B, ZNF619, LEPROTL1, CRMP1, ZNF514, ENTPD3, EXOSC10, HAUS8, ACTR1B, C19orf44, UCK1, OCEL1, LMAN2L, PPP2R3C, SORCS2, DZIP1L, RIOK1, WRN, TCTN3, PIP4K2A, PGPEP1, NKTR, HIGD1A, PDE4C, SETX, PLVAP, FAHD2B, PLPP7

Column: 13099_2021_474_MOESM5_ESM.xlsx-G_Odoribacter_RNT-ens_gene_id; 13099_2021_474_MOESM5_ESM.xlsx-G_Odoribacter_RNT-mol_name
Caption: The integral fine mapping results are shown in Additional file **5**  Additional file 5: Table S5. Fine mapping results for gut microbiota in sigmoid colon
Genes (32): FCER1A, FAM174C, CWF19L2, GPX4, AFDN, PPIE, BTBD2, WDR18, RRAGC, TRIT1, BMP8A, PPP2R5E, VSIG8, ATP8B3, OXCT2, AKTIP, VANGL2, APC2, RBL2, SMOC2, MIER2, NDUFS5, POLR2E, IFI16, AMH, LSM7, CES1, MTHFD1, PLPP2, GPR153, NPHP4, SLC6A2

Column: 13099_2021_474_MOESM5_ESM.xlsx-G_Oscillibacter_RNT-ens_gene_id; 13099_2021_474_MOESM5_ESM.xlsx-G_Oscillibacter_RNT-mol_name
Caption: The integral fine mapping results are shown in Additional file **5**  Additional file 5: Table S5. Fine mapping results for gut microbiota in sigmoid colon
Genes (32): PYROXD2, AGPS, GNA12, RADIL, PJVK, MAD1L1, COLEC11, FAM120B, ERMARD, ZNF518A, RFLNA, SETD9, EPB41L3, GPR27, IQCE, C6orf120, MORN4, MMS19, PGAM1, TCTN3, FKBP7, SDK1, MGST3, GXYLT2, WDR17, AGA, MMD2, WDR27, TMEM132B, LOXL4, EPHA4, MRM2

Column: 13099_2021_474_MOESM5_ESM.xlsx-G_Parabacteroides_RNT-ens_gene_id; 13099_2021_474_MOESM5_ESM.xlsx-G_Parabacteroides_RNT-mol_name
Caption: The integral fine mapping results are shown in Additional file **5**  Additional file 5: Table S5. Fine mapping results for gut microbiota in sigmoid colon
Genes (54): STRC, PRICKLE4, CBLN1, PHYHD1, MIS18BP1, PTPRQ, FRS3, NFYA, MAEL, RPL12, DUOXA1, MED20, BICD1, CAPRIN2, ZNF79, MDFIC, AMN1, NMRK1, DCAF13, ASB6, CAPZA2, SYT1, GUCA1B, ENDOG, SCD5, NAIF1, CRAT, TIPRL, HEATR3, FAM78B, FPGS, GDF6, BAALC, NME7, TSPYL5, AFG2B, SUCO, FOXP4, MYOC, SLC2A8, MET, MDGA1, DDX11, CERCAM, AZIN1, C5orf22, EIF3J, ADCY7, PIP5KL1, TES, CATSPER2, PRPF39, TRIM69, CCDC181

Column: 13099_2021_474_MOESM5_ESM.xlsx-G_Paraprevotella_RNT-ens_gene_id; 13099_2021_474_MOESM5_ESM.xlsx-G_Paraprevotella_RNT-mol_name
Caption: The integral fine mapping results are shown in Additional file **5**  Additional file 5: Table S5. Fine mapping results for gut microbiota in sigmoid colon
Genes (41): SUDS3, SUPT4H1, SLC68A1, SEC61A2, BICD1, SORCS2, DAGLB, DNAH5, NAP1L5, NFRKB, GRPEL1, CCZ1, SBSPON, HSD17B13, MGMT, TEX14, BARX2, CALHM2, BORCS7, AS3MT, HNMT, ANAPC4, FBXW8, ARL3, GSTO1, ECHDC3, PTPN13, EIF2AK1, VSIG10, PMS2, TRIM37, ZDHHC4, SORCS3, MAPK10, LGI2, USP42, CCZ1B, ARHGAP32, DEFB1, PI4K2B, CRMP1

Column: 13099_2021_474_MOESM5_ESM.xlsx-G_Parasutterella_RNT-ens_gene_id; 13099_2021_474_MOESM5_ESM.xlsx-G_Parasutterella_RNT-mol_name
Caption: The integral fine mapping results are shown in Additional file **5**  Additional file 5: Table S5. Fine mapping results for gut microbiota in sigmoid colon
Genes (71): HAAO, COQ7, SLC30A8, TRPV2, TACSTD2, SHMT1, ACSM5, TRPM4, FLCN, ALKBH5, SYNPR, FKRP, SPMIP8, COPS3, ITPA, PLD6, LRRC75A, ENTR1, DNLZ, DHX34, CDHR1, UBOX5, PRPSAP2, RASIP1, OMA1, SRBD1, DYNC2LI1, UTP23, TOM1L2, RAB38, GOT2, CCDC102A, NOP56, LLGL1, HSD17B14, FBXW10, IZUMO1, GDE1, DHDH, LRPPRC, PREPL, TMEM143, MAMSTR, DRG2, MYO15A, STRN4, INPP5E, SSBP2, TMC2, RPS23, PNMA8B, PRCP, PRKD2, TOP3A, FCN1, SAMD12, MPRIP, CD38, TVP23B, GNG8, CTSC, CDC25B, ACSM3, NOP53, RPL18, PLEKHH2, ODAD1, ATG10, TULP2, KNOP1, CCDC90B

Column: 13099_2021_474_MOESM5_ESM.xlsx-G_Phascolarctobacterium_RNT-ens_gene_id; 13099_2021_474_MOESM5_ESM.xlsx-G_Phascolarctobacterium_RNT-mol_name
Caption: The integral fine mapping results are shown in Additional file **5**  Additional file 5: Table S5. Fine mapping results for gut microbiota in sigmoid colon
Genes (35): TEX14, RTP4, ACOX2, CNGA4, PIEZO1, CDH15, TRIM3, RNF166, KLHDC4, RIOK1, C1orf21, SUPT4H1, COLEC11, ODR4, NIBAN1, UBQLNL, TIMM10B, AGA, LRRC34, WDR17, OR52N4, ANKRD9, CD38, RPP14, CAVIN3, SLC22A31, EPB41L3, EDEM3, BMP6, PDHB, SMPD1, EPHA4, PXK, SLMAP, TRIM37

Column: 13099_2021_474_MOESM5_ESM.xlsx-G_Porphyromonadaceae_RNT-ens_gene_id; 13099_2021_474_MOESM5_ESM.xlsx-G_Porphyromonadaceae_RNT-mol_name
Caption: The integral fine mapping results are shown in Additional file **5**  Additional file 5: Table S5. Fine mapping results for gut microbiota in sigmoid colon
Genes (65): BGLAP, TOX4, EFHB, GOLGA8H, PIP5KL1, OPN3, RAB2A, VPS11, GPR180, ENTREP2, FPGS, SLC2A8, SDCCAG8, OMA1, OAF, FBLL1, TES, MCF2L, ZNF236, LYN, PENK, PHYHD1, MET, SEMA4A, ENDOG, TMEM68, DCT, DRC12, CAPZA2, MDFIC, GOLGA8Q, MTMR10, CHRFAM7A, KLHL5, RPL12, TMEM253, CERCAM, GATB, DCLK2, ANO5, CRAT, POU2F3, GLMP, C1QTNF5, CCT8, ASB6, USP2, SDCBP, GOLGA8R, AKT3, RNF26, RBM23, PCID2, UBXN2B, TLCD5, NAIF1, THY1, TLR1, ADGRL2, ABCC4, PAQR6, ZNF79, TOX, RWDD2B, NOMO3

Column: 13099_2021_474_MOESM5_ESM.xlsx-G_Prevotellaceae_RNT-ens_gene_id; 13099_2021_474_MOESM5_ESM.xlsx-G_Prevotellaceae_RNT-mol_name
Caption: The integral fine mapping results are shown in Additional file **5**  Additional file 5: Table S5. Fine mapping results for gut microbiota in sigmoid colon
Genes (84): CCDC7, VPS33B, FOXRED1, CDC42SE2, HEPACAM, DYNC2I1, BAALC, MFAP2, PHACTR4, ADAMTS13, MGMT, YWHAZ, BRD3OS, RFLNA, SNX31, KDM1A, CARF, AZIN1, ECI2, EPB41L5, DDX31, NBPF3, ARHGAP32, PIGV, CHEK1, ABO, DCAF13, BARX2, RCC2, CCDC93, IQGAP1, SCLY, P4HA2, ANKRD46, SV2B, RALB, HINT1, KIF3A, EI24, IRF6, CROCC, SPAG1, RAPGEF6, RBM43, DYRK4, EIF4G3, UNC45A, RCCD1, RBM44, MROH7, GDPGP1, RPA2, ATP5IF1, WNT4, AKAP3, CDON, ECHDC3, MAP3K6, LUZP1, SEMA4B, SARDH, TMEM218, SPA17, EYA3, UBE2F, DBH, AK8, PUS3, SEC61A2, USP48, ESPNL, SURF6, NFRKB, STEAP3, SURF1, ROBO3, USP24, NBPF1, INSYN2A, CDKAL1, TMEM132B, HYLS1, PEX11A, ACSL6

Column: 13099_2021_474_MOESM5_ESM.xlsx-G_Prevotella_RNT-ens_gene_id; 13099_2021_474_MOESM5_ESM.xlsx-G_Prevotella_RNT-mol_name
Caption: The integral fine mapping results are shown in Additional file **5**  Additional file 5: Table S5. Fine mapping results for gut microbiota in sigmoid colon
Genes (134): WDR17, CYP3A5, FUT9, DRAM2, SGCD, CCZ1, EPS8L2, PTDSS2, ANKRD29, CNPY4, ARL16, ST7L, POLI, ZNF519, TRMT44, AGA, SH2D3A, SMYD4, SNRPF, OVGP1, CES1, SLC35D4, TRIM4, GPR108, RNH1, NDUFAF6, AP4M1, ADRA1D, NPC1, SIRT3, PACRG, PLPP7, PTPN21, RAB3C, NPLOC4, MBLAC1, GPR158, LAMA1, SPATA7, MT1A, PILRB, GPR63, ADD3, CEP192, RPLP2, PEX11G, PSMA6, DNMT3B, MAP1LC3A, GJC3, CD151, CFAP418, PIDD1, HID1, LRRC56, TSPAN10, PRELID3A, ACOX3, SLC6A2, TP53INP2, TMEM230, MARCHF2, TMEM119, BBIP1, SEH1L, SLC38A10, WSCD2, EIF2AK1, RPS28, WDR7, DCXR, CAPN9, FSCN2, TMCC3, WDR86, SLC25A41, PDE6G, CD209, CERS4, OGFOD3, NDUFAF4, ANKRD9, CCDC137, SRR, NDUFAF8, XAB2, CLUL1, LTA4H, EPB41L3, SPIRE1, RADIL, AMDHD1, BBS2, MXI1, PGGHG, MTNAP1, ANO2, ABR, ODR4, MFAP3, FASTK, CGGBP1, PIP4K2A, CIBAR1, PVRIG, MANEA, STAG3, DDX20, MOV10, RIC8A, TMEM80, LRRC45, STX19, PILRA, BRSK2, USP42, GALC, CRYGN, RALGAPA1, HRAS, ALDH7A1, PPP2R3C, CCDC102A, MMD2, IFITM2, PSMD13, SIGIRR, SAP25, PSMG2, HMCN2, B4GALNT4, GTF2F1, RHOU, ATP5MF

Column: 13099_2021_474_MOESM5_ESM.xlsx-G_Proteobacteria_RNT-ens_gene_id
Caption: The integral fine mapping results are shown in Additional file **5**  Additional file 5: Table S5. Fine mapping results for gut microbiota in sigmoid colon
Genes (84): ARMS2, EMC4, SLC35A1, ACSM3, PREPL, RPS18, NPHP4, LIPI, C6orf163, PDS5A, CRYM, SRBD1, DNTTIP1, ARMC12, TAF11, PHOSPHO2, AVEN, PLTP, PPIC, ZNF736, RAB36, ACTC1, ACSM1, JPH2, WFDC3, SNX2, DROSHA, TMEM33, TSLP, GPR26, UTP23, NSUN7, SNX21, SLC30A8, CCDC80, TTC21A, WFDC13, RHOH, BCR, ARHGAP32, WFDC10B, HMCN2, CX3CR1, GOLGA8B, BAK1, SLC35A5, GPR153, ACSM5, GRM4, MYOM2, CLN8, LDAF1, ASB6, BARX2, RNF207, ZNF619, RPSA, CHST15, PHYHD1, ITPR3, TOP3B, HLA-DMA, C5orf22, FAM174B, RSPH14, CFAP210, BTBD16, SLC12A6, TMEM232, ERI2, GTPBP8, RPL10A, GNAZ, RPS10, SMIM8, PABPC1L, BLTP3A, FASTKD1, ENTPD3, SAMD12, HSD17B8, NFRKB, SNRPC, PLEKHA1

Column: 13099_2021_474_MOESM5_ESM.xlsx-G_Proteobacteria_RNT-mol_name
Caption: The integral fine mapping results are shown in Additional file **5**  Additional file 5: Table S5. Fine mapping results for gut microbiota in sigmoid colon
Genes (85): SLC30A8, ARMS2, PLEKHA1, ACSM5, SNRPC, DROSHA, PDS5A, CCDC80, RPS18, NSUN7, ZNF736, RPSA, BARX2, GPR153, GOLGA8B, FASTKD1, SMIM8, CRYM, NFRKB, WFDC10B, UTP23, CLN8, BLTP3A, ENTPD3, ARMC12, PLTP, ERI2, HLA-DMA, RPS10, GTPBP8, ACTC1, RAB36, RSPH14, SRBD1, WFDC3, AVEN, CX3CR1, ITPR3, NPIPB3, TSLP, GRM4, SLC35A1, TOP3B, HMCN2, ZNF619, PREPL, TMEM33, RNF207, SNX2, LDAF1, PHOSPHO2, ASB6, GPR26, SNX21, ARHGAP32, WFDC13, EMC4, ACSM1, RPL10A, CFAP210, BTBD16, BCR, GNAZ, HSD17B8, PPIC, SLC35A5, RHOH, FAM174B, MYOM2, BAK1, TMEM232, NPHP4, LIPI, JPH2, DNTTIP1, SLC12A6, SAMD12, PABPC1L, C6orf163, ACSM3, C5orf22, TAF11, TTC21A, CHST15, PHYHD1

Column: 13099_2021_474_MOESM5_ESM.xlsx-G_Rhodospirillaceae_RNT-ens_gene_id; 13099_2021_474_MOESM5_ESM.xlsx-G_Rhodospirillaceae_RNT-mol_name
Caption: The integral fine mapping results are shown in Additional file **5**  Additional file 5: Table S5. Fine mapping results for gut microbiota in sigmoid colon
Genes (82): TMEM101, IMPG2, G6PC3, PXK, SENP7, RPS27L, ZNF880, UTP23, ZNF415, CLDN15, ZNF528, NDUFA3, SAMD12, CCDC174, ZNHIT1, MFSD6, ZNF83, ZNF385C, ZNF600, STX17, ZNF534, IFI35, PLPPR1, DHX58, SAP25, CEP97, HSD17B1, PVRIG, WDR75, KCNH4, HIBCH, RAB5C, NT5C3B, GYG1, TMC4, TMEM98, TLN2, SLMAP, RPP14, FBLN2, ALB, LILRA3, CNPY4, WNK4, OOEP, ZNF468, LACTB, ZNF761, ODR4, ORMDL1, STAT4, TMEM43, ZNF665, ALDH8A1, SLC30A8, ABI3BP, KHDC1, ZGRF1, INVS, ZNF331, ZNF841, ASNSD1, ACOX2, EEF1A1, AOC3, HBS1L, TUBG2, ZNF320, KLHL10, NBR1, MTO1, STAG3, INPP1, IFT22, CNTNAP1, AGTR1, GIGYF1, ZNF160, PDHB, ICE2, TMEM106A, FIS1

Column: 13099_2021_474_MOESM5_ESM.xlsx-G_Roseburia_RNT-ens_gene_id; 13099_2021_474_MOESM5_ESM.xlsx-G_Roseburia_RNT-mol_name
Caption: The integral fine mapping results are shown in Additional file **5**  Additional file 5: Table S5. Fine mapping results for gut microbiota in sigmoid colon
Genes (61): COMMD7, ZNF584, ADO, AASDH, TTLL9, ZNF211, GSTM5, ZNF304, VN1R1, GPSM2, MYLK2, NOA1, ZNF417, CEP135, GNAI3, REST, ZNF586, CELSR2, ZNF749, SYPL2, HDDC2, COX4I2, AMIGO1, NMU, SLC16A4, ZNF772, TAF13, TMEM165, DNMT3B, NINL, ENTPD6, ZNF470, ZNF337, ODR4, DEFB124, SLC25A24, TMEM167B, GSTM3, PSRC1, AURKC, ZNF17, RPS5, SRD5A3, ABHD12, BMP4, APMAP, GSTM1, ZNF419, ZNF587, ZNF773, PYGB, MTRR, DUSP15, ZNF544, ZNF497, NKAIN2, ZNF837, ZNF132, CABCOCO1, DRAM2, GALNT4

Column: 13099_2021_474_MOESM5_ESM.xlsx-G_Ruminococcaceae_RNT-ens_gene_id; 13099_2021_474_MOESM5_ESM.xlsx-G_Ruminococcaceae_RNT-mol_name
Caption: The integral fine mapping results are shown in Additional file **5**  Additional file 5: Table S5. Fine mapping results for gut microbiota in sigmoid colon
Genes (41): MIPEP, GALNT10, UFSP2, TRMT61B, MTNAP1, STOX2, FADS1, IFT88, ADO, DTX4, TECR, CFAP96, C1QTNF9, ZNF333, TMEM258, KLKB1, CABCOCO1, CD5, MALRD1, FAM149A, MS4A14, MGST3, TOGARAM2, CRYL1, CENPU, NSUN6, TMEM216, STX3, CYP4F11, CFAP97, ROM1, MRC1, TTC32, HID1, CYP4V2, LCLAT1, FADS2, MS4A7, FAM111A, UQCC3, MFAP3

Column: 13099_2021_474_MOESM5_ESM.xlsx-G_Ruminococcus2_RNT-ens_gene_id
Caption: The integral fine mapping results are shown in Additional file **5**  Additional file 5: Table S5. Fine mapping results for gut microbiota in sigmoid colon
Genes (73): ACAD9, BRD3OS, TPST1, ZNF670, DDX31, ZNF736, ARNT2, MTHFS, CTSH, TDRD6, NSL1, GLIPR1, ZNF107, ZNF669, SARDH, FLVCR1, LARS1, NELL2, CIB2, EEFSEC, ZNF680, CASP9, ABTB1, GLIPR1L2, ZNF124, NBPF1, TATDN3, CROCC, ACSBG1, CPLANE2, DRC8, KBTBD12, SLC36A1, CAPS2, SPINK5, FAT2, TPRA1, MGMT, USP25, PLEKHM2, FBXO42, GM2A, KRR1, CHRNA3, SURF6, ARHGEF19, SURF1, RUNX2, ADAMTS7, ERV3-1, ANGEL2, DBH, CRCP, CHST13, SLC25A27, ZNF79, AK8, EXOSC8, PSMA4, SCCPDH, ADAMTS13, ANXA6, ZNF273, LIPI, ABO, DBX2, RPS6KC1, WDR41, SLC25A34, CRHBP, FHAD1, ADGRF4, F2R

Column: 13099_2021_474_MOESM5_ESM.xlsx-G_Ruminococcus2_RNT-mol_name
Caption: The integral fine mapping results are shown in Additional file **5**  Additional file 5: Table S5. Fine mapping results for gut microbiota in sigmoid colon
Genes (75): NBPF1, EXOSC8, FBXO42, LARS1, WDR41, PSMA4, ZNF273, ERV3-1, CPLANE2, ZNF670, ZNF79, FLVCR1, SURF1, SLC36A1, ZNF736, ARNT2, TPST1, CROCC, ADAMTS13, RPS6KC1, DBH, DDX31, SARDH, MTHFS, SURF6, CHST13, SLC25A34, GLIPR1L2, ACSBG1, TPRA1, CTSH, ADGRF4, ABO, GM2A, ABTB1, PDE8B, KBTBD12, NELL2, ACAD9, RUNX2, CRCP, ZNF680, ARHGEF19, USP25, MGMT, TATDN3, PLEKHM2, TDRD6, ZNF117, DRC8, ADAMTS7, CIB2, SLC25A27, ZNF669, ANXA6, FHAD1, CRHBP, FAT2, ZNF107, SPINK5, KRR1, ZNF124, BRD3OS, NSL1, F2R, EEFSEC, SCCPDH, DBX2, LIPI, CAPS2, AK8, CHRNA3, ANGEL2, GLIPR1, CASP9

Column: 13099_2021_474_MOESM5_ESM.xlsx-G_Ruminococcus_RNT-ens_gene_id; 13099_2021_474_MOESM5_ESM.xlsx-G_Ruminococcus_RNT-mol_name
Caption: The integral fine mapping results are shown in Additional file **5**  Additional file 5: Table S5. Fine mapping results for gut microbiota in sigmoid colon
Genes (7): DNALI1, FAM171B, OSCP1, OMA1, TACSTD2, LRP1B, FSIP2

Column: 13099_2021_474_MOESM5_ESM.xlsx-G_Senegalimassilia_RNT-ens_gene_id; 13099_2021_474_MOESM5_ESM.xlsx-G_Senegalimassilia_RNT-mol_name
Caption: The integral fine mapping results are shown in Additional file **5**  Additional file 5: Table S5. Fine mapping results for gut microbiota in sigmoid colon
Genes (64): THAP5, TMEM17, DNALI1, MAN1C1, PTBP2, SNX2, ARMC12, G6PC2, ANKRD36, ADK, ITPR3, PPIC, SMIM26, SNRPC, GPAT2, SNAPC1, LRMDA, HSD17B8, RAB22A, AP3M1, LMAN2L, CFAP70, SRBD1, FMN2, CERS6, BLTP3A, GRM4, FAM178B, RPS10, OSCP1, HLA-DMA, SPC25, HACD4, RPL10A, ZNF514, TAF11, KCNIP3, PPP2R5E, UNC50, XRN2, CIAO1, PROM2, WDPCP, ANKDD1B, FAHD2B, BAK1, PNRC2, RNF144A, PREPL, PITHD1, NSA2, VCL, STPG1, ASTE1, RHD, RPS18, DTD1, ANKRD36B, CRHBP, FAM169A, PCM1, ACTR1B, LUZP1, PTPN21
